Paper: PMC11903255
Source: Rummagene, which extracts columns of genes from supplementary tables. Genes are given as human symbols even where the study used another organism, and not in the table's order.

Column: cwaf011.nxml-Table_1-Gene
Genes (36): CLEC4E, SFTPD, COLEC11, ITLN2, MRC2, ASGR2, CLEC6A, LGALS7, LGALS9, CD207, ASGR1, MBL2, LGALS1, SIGLEC1, SIGLEC7, LGALS2, CHI3L2, SIGLEC9, MRC1, LGALS4, CLEC4G, COLEC12, LGALS3, SFTPA1, FCN1, SIGLEC11, CLEC7A, CLEC4C, ITLN1, CLEC10A, CD33, SIGLEC5, CLEC4M, LGALS8, CLEC17A, CD209
